Paper: PMC9031737
Source: Rummagene, which extracts columns of genes from supplementary tables. Genes are given as human symbols even where the study used another organism, and not in the table's order.

Column: life-12-00478.nxml--GENES
Caption: Five essential genes (IFNAR2, TYK2, OAS1, DPP9, and CCR2) (**Table 1**)  Genes, their polymorphism, and specific role in the pathogenesis of COVID-19 infectionIFNAR2IFITM3OAS1CCR2ACE2IL6TMPRSS2HLATNFFURINCXCL10
Genes (10): IFITM3 FURIN IFNAR2 CXCL10 IL6 CCR2 OAS1 TNF ACE2 TMPRSS2
